Paper: PMC9552528
Source: Rummagene, which extracts columns of genes from supplementary tables. Genes are given as human symbols even where the study used another organism, and not in the table's order.

Column: RA-012-D2RA04473K.nxml--Compounds; RA-012-D2RA04473K.nxml--Compound
Caption: **Table 6**  Calculated Eb of the R1 and D2–D9 compoundsaR1D2D3D4D5D6D7D8D9
Genes (6): ACKR2, CENPX, DIO2, DIO3, MAB21L3, UBA7
